Paper: PMC8534092
Gene lists read by software from the paper's tables and supplementary files (Rummagene). Names were converted to human gene symbols, whatever the organism studied; row order is not kept.

Column: cancers-13-05094.nxml--Gene
Caption: IHC staining, and a supplementary data analysis of VUS was performed for these patients (**Table 2**)  Six patients with no pathogenic germline variant but with deficient mismatch repairMLH1RNF43MSH3PMS2MSH2
Genes (5): MLH1 MSH2 MSH3 PMS2 RNF43
